Paper: PMC7840683
Source: Rummagene, which extracts columns of genes from supplementary tables. Genes are given as human symbols even where the study used another organism, and not in the table's order.

Column: 41540_2020_Article_166.nxml--Gene
Caption: Genes regulated by three or more receptors are labeled numerically, as described in Table **2**  The list of genes used to identify receptor activity based on analysis of reference chemicalsFig. 6 LabelAHRARCARFXRPPARAPXR
Genes (5): AHR AR NR1H4 NR1I2 PPARA

Column: 41540_2020_166_MOESM2_ESM.xlsx-Sup_Tab_1_ToxCast_Genes-Unnamed_2
Caption: Supplementary Tables
Genes (91): ABCB1 ABCB11 ABCC2 ABCC3 ABCG2 ACLY ACOX1 ADK AFP ALPP APOA5 BAD BAX BCL2 BCL2L11 BID CASP3 CASP8 CAT CCND1 CCND2 CFLAR CYP1A1 CYP1A2 CYP24A1 CYP2B6 CYP2C19 CYP2C8 CYP2C9 CYP2E1 CYP3A4 CYP3A5 CYP3A7 CYP4A11 CYP4A22 DDIT3 EGF EGR1 EZR FABP1 FAS FASN FMO3 FOXO1 FOXO3 GADD45A GADD45B GADD45G GCLC GCLM GSTA2 GSTM3 HGF HIF1A HMGCS2 HSPA1A ICAM1 IGF1 IGFBP1 IL6 IL6R JUN KCNK1 KLK3 KRT19 LIPC LPL MMP1 MMP10 MMP3 MYC NFKB1 NQO1 PDK4 PEG10 PTEN PTPA SDHB SLC10A1 SLC22A1 SLC22A6 SLCO1B1 STAT3 SULT2A1 TGFB1 THRSP TIMP1 TP53 UGT1A1 UGT1A6 XBP1

Column: 41540_2020_166_MOESM2_ESM.xlsx-Sup_Tab_10_Gene-Rec_Prior_Ovr-Unnamed_1; 41540_2020_166_MOESM2_ESM.xlsx-Sup_Tab_11_Gene-Rec_Prior_Dtail-Unnamed_1
Caption: Supplementary Tables
Genes (84): ABCB1 ABCB11 ABCC2 ABCC3 ABCG2 ACLY ACOX1 ADK AFP APOA5 BAD BAX BCL2 BCL2L11 BID CASP3 CASP8 CAT CCND1 CCND2 CDKN1A CFLAR CYP1A1 CYP1A2 CYP24A1 CYP2B6 CYP2C19 CYP2C8 CYP2C9 CYP2E1 CYP3A4 CYP3A5 CYP3A7 CYP4A11 CYP4A22 CYP7A1 DDIT3 EGF EGR1 FABP1 FAS FASN FMO1 FOXO1 FOXO3 GADD45A GADD45B GADD45G GSTA2 HGF HIF1A HMGCS2 HSPA1A ICAM1 IGF1 IGFBP1 IL6 IL6R JUN KCNK1 KRT19 LIPC LPL MMP3 MYC NFE2L2 NQO1 PDK4 PEG10 PTEN SLC22A1 SLCO1B1 SREBF1 STAT3 SULT2A1 TGFA TGFB1 THRSP TIMP1 TNFRSF1A TP53 UGT1A1 UGT1A6 XBP1
